Source: Rummagene, which extracts columns of genes from supplementary tables. Genes are given as human symbols even where the study used another organism, and not in the table's order.

Genes (51): ADA2, AP3B1, BANK1, BTNL3, C5, CASP3, CD27, CD81, CFB, CHD7, CR2, CXCR4, DHX9, ELF1, F12, FCGR1A, FOXP3, GIMAP5, H2AX, IBTK, IL12RB2, IL2, IL22, IRF2BP2, ITCH, KMT2D, LCP2, LRCH4, MAN2B2, MEFV, MS4A1, N4BP1, NFKB2, NOD1, PARP12, PIK3CG, PMM2, POLR3F, PRM3, RAC2, RELB, RNASEH2A, SAMD9, SH3BP2, SOS1, STAT4, SYK, TCN2, TINF2, TLR10, TNFRSF13C
Column: vkaf006_supplementary_data.pdf-6-Unnamed_0

Genes (49): ADAM17, AP3D1, BCL6, BTNL8, C6, CASP8, CD28, CD86, CFD, CIB1, CREBBP, CYBA, DHX16, ELF4, FAAP24, FCGR2A, FPR1, GIMAP6, HAX1, ICOS, IL15RA, IL23A, IL2RA, IRF3, ITGAM, KRAS, MANBA, MSH6, NBAS, NFKBIA, NOD2, PCCA, PIK3R1, PMS2, POMP, PRPS1, PSTPIP1, RAD50, RET, RNASEH2B, SAMD9L, SKI, SMAD3, SP110, STAT5A, TAP1, TIRAP, TMC6, TNFSF11
Column: vkaf006_supplementary_data.pdf-6-Unnamed_1

Genes (51): ADAR, APOL1, BCL10, C1QA, C7, CASP10, CD101, CD40, CFH, CIITA, CSF2RA, CYBB, DHX58, EPCAM, FADD, FCGR2B, FPR2, GIMAP8, ICOSLG, IGLL1, IL17A, IL2RG, IL31RA, IRF4, ITGAV, LACC1, LRRC8A, MAP3K14, MSN, NBN, NFKBID, NOP10, PCCB, PIK3R2, PNP, POU2AF1, PSEN1, PTEN, RAG1, RFX5, RNASEH2C, SAMHD1, SKIC2, SMAD4, SPI1, STAT5B, TAP2, TERT, TLR1, TMC8, TNFSF12
Column: vkaf006_supplementary_data.pdf-6-Unnamed_2

Genes (51): ADGRL2, BCL11B, C1QB, C8A, CCBE1, CD247, CD40LG, CFHR1, CLCN7, CSF2RB, DCLRE1B, DKC1, EPG5, FCGR3A, FPR3, GINS1, HELLS, IFIH1, IKBKB, IL17F, IL36RN, IL6R, IRF5, ITGB2, LAMTOR2, LYN, MAPK12, MRTFA, MST1, NCF1, NHEJ1, NRAS, OTULIN, PDCD1, PIK3R3, POLA1, POU5F1, PSENEN, PTK2B, RAG2, RFXANK, RNF31, SART3, SMARCAL1, SPINK5, STAT6, STING1, TAPBP, TFRC, TLR2, TNFSF13
Column: vkaf006_supplementary_data.pdf-6-Unnamed_3

Genes (52): AGA, ARMC5, BLK, C1QC, C8B, CD1C, CD274, CD46, CFHR2, CLEC4D, CSF3, DCLRE1C, DNAJC21, ERBB2, FAM156A, FCGR3B, G6PC1, GJC2, HMOX1, IFNAR1, IKBKG, IL17RA, IL6ST, INO80, IRF6, ITK, LAT, LYST, MASP1, MLPH, MTHFD1, NCF2, NHP2, NRM, PDK1, PIK3R4, POLE, PPP1R1B, PSMA3, PTPN7, RANBP2, RFXAP, RNF168, SBDS, SLC29A3, SMARCD2, SPPL2A, STIM1, TGFB2, TLR3, TNFAIP3, TOM1
Column: vkaf006_supplementary_data.pdf-6-Unnamed_4

Genes (49): AICDA, ARPC1B, BLM, C1R, C8G, CD300C, CD55, CFHR3, CLEC7A, CSF3R, DDR1, DNASE1L3, ERBIN, FAS, FCGRT, G6PC3, GNAI2, HPS1, IFNAR2, IKZF1, IL17RC, IL7R, INPP5D, IRF7, JAGN1, LCK, LYZ, MASP2, MOGS, MTOR, NCF4, NKX2-5, PEPD, PIK3R5, POLE2, PRF1, PSMB4, PTPN11, RASGRP1, RHOH, SBNO2, SLC35A1, SPRED2, STK4, TBK1, TGFB3, TLR4, TNFRSF1A, TPP2
Column: vkaf006_supplementary_data.pdf-6-Unnamed_5

Paper: PMC11952872
